Paper: PMC5890059
Gene lists read by software from the paper's tables and supplementary files (Rummagene). Names were converted to human gene symbols, whatever the organism studied; row order is not kept.

Column: bmjresp-2018-000275.nxml--Nearest_gene_s
Caption: least one of four iron biomarkers (serum iron, ferritin, transferrin and transferrin saturation)24 (see **table 1**)  SNPs associated with iron and iron biomarkers in a published genome-wide association meta-analysis24TransferrinHFETMPRSS6TFTFR2WDR75–SLC40A1ABOTEX14TFRCNAT2ARNTLFADS2
Genes (10): ABO BMAL1 FADS2 HFE NAT2 TEX14 TF TFR2 TFRC TMPRSS6
